Paper: PMC3620060 (part 1 of 8)
Gene lists read by software from the paper's tables and supplementary files (Rummagene). Names were converted to human gene symbols, whatever the organism studied; row order is not kept.

Column: pone.0060788.s001.pdf-4-HNRNPA1
Caption: reads to the sum of skipping and flanking reads (Materials and Methods S1 in **File S1**)  This file includes supporting materials and methods, Tables S1–S5, and Figures S1–S5. Legends for Figure S1–S5 are as follows: Figure S1. MA plots per condition comparison. MA plots per comparison where M = log (rpkmcondition) – log (rpkmvector) and A = 0.5 * (log (rpkmcondition)+log (rpkmvector)). Figure S2. FUS gene expression levels measured by RNA-Seq. Reads per kilobase of exon model per million uniquely mapped reads (RPKM) counts are displayed for each condition. Transfections with wild-type FUS, R521G and R522G resulted in a ∼2-fold increase in expression level, transfections with siRNA in a ∼4-fold decrease in expression level. Figure S3. FUS protein levels measured by western blot. The same samples were used for western blotting and RNA-Seq. We stained for FUS and the V5-tag (Materials and Methods), and bands were subsequently detected and quantified with an Odyssey Infrared Imaging System. For FUS, we compared each condition to the vector and calculated relative integrated intensities. We demonstrated that siRNA caused a decrease in FUS expression (1.0 versus 0.2), whereas transfections with wild-type FUS and the two mutants caused an increase in FUS expression (1.0 versus 4.2, 1.8 and 1.1). The multiple bands detected by FUS antibodies have been observed previously [51]. Figure S4. Correlation of RNA-Seq and RT-PCR for RBM25 , TAF15 , TARS , TPR , APP and HN1 . We selected 10 differentially expressed conditions within six genes for RT-PCR validation. These genes required at least one comparison with a log2 fold change of 0.4 (1.32 fold change). For each comparison, the log2 fold change and corresponding P-values are shown. Validation was observed in 8 out of 10 comparisons for 5 out of 6 genes. Figure S5. Correlation of RNA-Seq and Semi-quantitative PCR for PRPF8 and RPS24 . Two alternatively spliced genes, pre-mRNA-processing-splicing factor 8 (PRPF8) and ribosomal protein S24 (RPS24), with a log2 fold change in exon exclusion:inclusion above 0.4, (1.32 fold-change) were selected for RT-PCR. The log2 fold change and corresponding P-values are shown. RNA-Seq results were validated by semi-quantitative PCR in both cases.(PDF)  Click here for additional data file
Genes (35): RPL30, RPS11, RPL35A, SRSF6, RPL29, RPL13, SF3B2, SRSF2, SNRPD1, HNRNPM, RPL15, SRSF7, RPL10A, RPL18, RPL7A, RPL36AL, SF3B1, RPL10, RPL26, RPL14, USP39, SNRPB, SRSF4, SRSF1, RPL38, RPL3, RPL23, SNRNP200, ZMAT2, HNRNPU, TCERG1, RPL28, RPL24, RPL5, TXNL4A

Column: pone.0060788.s001.pdf-5-RPS16
Genes (32): DDX46, RPS6, HNRNPU, SART1, DHX15, CDC5L, HNRNPM, PCBP1, DDX23, RPS19, PRPF38B, RPS29, DDX5, SNRNP200, SF3A1, TCERG1, U2AF2, ZMAT2, U2SURP, RPS23, SRSF10, SRSF4, ACIN1, PRPF8, RPS3, RBM25, RPS20, PRPF6, HSPA8, ALYREF, THOC2, NCBP1

Column: pone.0060788.s001.pdf-6-SF3B1
Genes (29): RPL26, RPL11, RPS19, RPS20, CDC25A, SRSF2, RPL4, RPL34, MCM7, PCNA, RFC5, RPS29, SRSF5, MCM4, SRSF7, RPL29, RPS24, MSH2, RPL10, RPS16, RPS6, RFC1, RPL23, RPS4X, HDAC2, SSBP1, EXO1, RPS3, MCM6

Column: pone.0060788.s001.pdf-7-MCM7
Genes (6): YWHAQ, STAG2, PLK1, PRKDC, YWHAE, PCNA

Column: pone.0060788.s001.pdf-10-Name
Genes (25): PRPF3, ALYREF, SNRPG, RBM25, ACIN1, PQBP1, HNRNPM, BUD31, EFTUD2, LSM7, PRPF31, PRPF6, DDX23, SNRNP200, PRPF8, CTNNBL1, DDX5, DHX38, EIF4A3, HSPA8, PRPF38B, LSM4, U2AF1, U2AF2, RBM17

Column: pone.0060788.s001.pdf-11-WDR57
Genes (29): SNRPA, NDUFA2, SF3B2, SRSF2, ATP5MC3, SRSF1, SMNDC1, TCERG1, SRSF7, SF3B1, NDUFS1, SRSF4, TRA2B, NDUFS7, NDUFA1, NDUFS6, USP39, SF3B6, TRA2A, NDUFA8, SART1, NDUFA10, SRSF9, BAX, NDUFB10, SRSF5, CREBBP, NDUFS3, SF3B3

Column: pone.0060788.s001.pdf-12-MCM5
Genes (31): PSMB6, PSMB1, PSME3, PSMC3, RFC2, RPA1, PSMB7, PSMD3, PSMB2, PSMD11, PSMB4, PSMD14, MCM7, PSMA1, RFC5, PCNA, RNASEH2A, PSMD1, PSMD7, PSMD8, PSMA7, PSMD13, PSMA5, RPA2, PSMC4, POLD1, ITPA, MCM6, POLE3, POLE, POLD2

Column: pone.0060788.s001.pdf-13-POLR3A
Genes (31): CDC25A, CCNB1, MCM2, POLR3H, NDUFA2, CDKN2A, CCNA2, CDC45, ANAPC5, CDK4, BUB3, HDAC2, TGFB1, E2F1, MCM3, POLR3K, MCM6, PLK1, CCNB2, CREBBP, MCM5, MCM4, HDAC1, ATP5MC3, RAD21, PCNA, RBX1, NDUFA1, MCM7, SMC1A, NDUFA10

Column: pone.0060788.s001.pdf-14-Unnamed_1
Genes (28): PFAS, NME1-NME2, POLD2, NARS1, POLD1, POLR3H, DARS1, POLR2F, PRPS1, POLR2G, NME3, LARS1, POLR3A, POLR3K, AARS1, POLE, POLR2E, POLR1C, PKM, PAICS, POLR2J, POLR2B, POLR2H, POLE3, POLR1A, NUDT5, CARS1, POLR2A

Column: pone.0060788.s001.pdf-15-LARS2
Genes (27): NDUFA8, NDUFS3, COX6B1, ATP5MC3, NDUFB10, NDUFV1, FARSB, YARS1, SDHA, SDHB, ATP5ME, NDUFS1, NDUFA10, UQCR10, NDUFS7, ATP6V1E1, NDUFA2, ATP6V1F, CYC1, FARSA, COX7B, NDUFS6, COX4I1, ATP6V1G1, TARS1, NDUFA1, NDUFS5

Column: pone.0060788.s001.pdf-16-UQCRC1
Genes (28): NDUFS5, MAPK1, NDUFS1, CALM3, NDUFB10, NDUFA1, NDUFA2, UQCRC2, COX6B1, CYC1, COX7B, SDHB, NDUFS6, ATP5MC3, CAPN2, NAE1, APP, NDUFS7, COX4I1, UQCR10, NDUFA10, NDUFA8, NDUFS3, SDHA, NDUFV1, UQCRC1, APH1A, HSD17B10

Column: pone.0060788.s002.xls-R521G_DE_p-Gene
Caption: analysis. Details of all significant events can be found in the Supplementary spreadsheet in **File S2**  This Excel spreadsheet file contains detail of all significant events observed from the RNA-Seq analysis. (XLS)  Click here for additional data file
Genes (301): TRIR, AIP, ILF3, EIF3C, SUPT5H, NSD2, FUBP1, PSMD3, RPS23, AMOT, HNRNPU, RRP1B, CDT1, FKBP5, SRRM2, HSPA4, ACIN1, RPS19, SFPQ, U2SURP, LARP4B, RPL10, HDLBP, FUBP3, DSP, CASC3, FKBP10, DDX21, UNK, RP1, ARF1, KPNB1, HSPA8, GPATCH8, TPX2, CHCHD2, YLPM1, CENPF, RPS3, CNOT1, ENAH, CLTB, EEF2, NDUFS2, BEX3, BMS1, STIP1, AP5Z1, PLOD2, DAZAP1, CNOT3, EIF4G2, DEK, SRM, G3BP2, NUCLEOLIN, TCHP, PTPA, RPS16, CHAF1A, UBA1, NFKB2, AP2M1, SLC2A1, POLR2A, CHD2, LMF2, CFDP1, PRRC2C, PIEZO1, H3-3B, EIF4A2, PFDN2, ATP6V0C, PES1, MAP4, POLR1A, ACLY, RPL30, DAXX, CSDE1, BPTF, FBL, MYBL2, SEC31A, GGH, MYH9, FAM193A, LENG8, TNFRSF10B, ANP32E, CALM3, TOP1, HNRNPUL1, CTR9, CCT7, TXN, SAFB, RBM39, AURKB, KIF1C, BNIP3, HOMER2, SPECC1L, TCERG1, B2M, CREB5, ASCC2, ZMAT2, RSL1D1, SMG6, PITPNB, IRS4, SF3A1, SAFB2, FLNA, U2AF2, CHTF18, TOMM34, SDHA, RPL5, SMARCE1, GGT7, AP3D1, LMNB1, HUWE1, LARP1, PPM1G, SPEN, TRIM28, PRPF8, SMARCB1, TIMM44, HNRNPD, ANP32A, MDC1, SMARCC1, CALR, CENPE, EIF3A, BUD23, C1QBP, SCAF8, IP6K1, FTSJ3, HIRIP3, VPS4A, SFSWAP, HACL2, CTNNBL1, KHDC4, ZNF428, DDX27, INCENP, PPFIA1, SERBP1, NUCKS1, GOLM1, SNRNP200, KHSRP, PAM, PPP6R3, COX7C, RUVBL1, SERPINH1, CPSF6, GOT2, HMGB2, ANKRD17, TXLNA, ODC1, LYAR, THRAP3, COX10, PDCD11, PLK1, MYH10, USP22, AHCYL1, HSPA5, SSRP1, CSTF3, ASPM, CTCF, JPT1, HMGN5, CNTROB, UBTF, DDRGK1, DKC1, NOLC1, HIPK1, ZC3H13, NAT10, HNRNPDL, RPL34, PDAP1, DCDC1, PARP1, PAPOLA, PAF1, SUMO3, LAS1L, ZFR, CHD4, SRSF4, KIF4A, ANP32B, KAT6A, PTPRS, CTPS1, STAU1, GPATCH4, HJURP, UBAP2L, DCTN1, GTF2F1, PPIF, DDB1, EPB41L2, TSR2, RBM27, DHX30, UCHL5, NSD1, TP53BP2, RIOK1, KDM4A, WDR90, RBM25, PUM1, PELP1, DYNC1H1, MKI67, EIF4G3, KDM2A, MED1, EWSR1, PTBP1, AURKA, RANGAP1, SRCAP, PABPC3, TAF15, ADI1, EIF4G1, RANBP1, NAA10, SART1, HNRNPR, PCBP1, ALDOA, PTMA, POLDIP3, IK, HNRNPA2B1, PRPF6, GATA2, ARHGEF12, CCT5, NUDC, DNMT1, TUBB, SUPT6H, HMMR, HDGF, NCAPD2, LSM14A, CKAP5, RAD23B, FLOT2, SMARCA4, USP36, DNAJC8, RSRC2, IFT54, LRRC59, BAZ1B, DDX23, PRCC, PRC1, HIPK2, ZC3H18, EZR, CFL1, GNAS, ERH, CHD8, MACROH2A2, ALYREF, TACC3, GNL2, SMC1A, NOP14, R3HDM1, JUN, CHD3, LUC7L2, PCNT, CDK10, SLC3A2

Column: pone.0060788.s002.xls-R521G_DE_p-Ensembl_gene
Genes (321): ERH, EIF3C, CTR9, NUCLEOLIN, CENPE, B2M, LUC7L2, EIF4A2, HIPK2, IRS4, ZC3H13, KDM2A, TRIR, TXLNA, TOMM34, EIF3A, ITSN1, LMNB1, HNRNPDL, U2SURP, HDLBP, KAT6A, DYNC2I1, SMARCC1, ZMAT2, SAFB, ZNF428, PTBP1, EPB41L2, ASPM, BUD23, SERBP1, SUPT5H, RPS19, MTOR, TP53BP2, GPATCH8, CDCA8, ASCC2, SCAF8, SLC2A1, AURKB, CDK12, XPO7, SPECC1L, CFDP1, PLOD2, MYBL2, RANGAP1, CALM3, PRPF8, NUDC, CTCF, PRC1, CTPS1, HIPK1, IP6K1, POLR1A, GPATCH4, DCDC1, NCAPH, DDX27, DEK, SMC1A, PLK1, GTF2F1, SMG6, TPX2, STIP1, SMARCA4, AP5Z1, CHD2, ANP32B, HACL2, ATP6V0C, PDCD11, CHTF18, PTMA, CHD4, DAXX, HMGN5, HSPA8, PCNT, ARF1, DHX30, FKBP5, MAP4, SMARCB1, HNRNPR, POLR2A, NAT10, NCAPD2, ILF3, FUBP1, HDGF, TSR2, HSPA4, RPL10, PRPF6, NONO, MYH10, COX7C, KDM4A, RBM39, CLTB, SUPT6H, ARCN1, NFKB2, SFSWAP, PTPRS, HNRNPD, H3-3B, PSMD3, ZFR, EZR, P4HA1, G3BP2, PDAP1, JPT2, PFDN2, EIF4G1, SF3A1, CCT3, LMF2, CASC3, FTSJ3, MYH9, TACC3, RBM25, ACIN1, SERPINH1, BNIP3, PPFIA1, DKC1, CCT7, FUBP3, TXN, ARHGEF12, BPTF, ALDOA, U2AF2, DSP, CREB5, PAPOLA, TOP1, ALYREF, EIF4G3, DDX21, RPS3, HNRNPU, BEX3, TCHP, CDT1, SSRP1, UBAP2L, TNFRSF10B, UBA1, PARP1, AP2M1, SRM, PES1, CTNNBL1, DNAJC8, LRRC59, LAS1L, LARP4B, HIRIP3, DLGAP5, MED1, KHSRP, FLNA, RSRC2, CPSF6, USP7, CCT5, RPS16, AP3D1, TIMM44, JPT1, CNOT1, HSPA5, CSDE1, USP11, JUN, RPS23, ACLY, CENPF, ADI1, ISCU, GOT2, HMGB2, FLOT2, PPP6R3, FBL, RABL6, ANKRD17, MKI67, CHCHD2, GNAS, ODC1, WDR90, C1QBP, PRRC2C, PELP1, SRRM2, HJURP, HNRNPUL1, NSD2, NUCKS1, IK, SLC3A2, RAD23B, YLPM1, CHD8, CFL1, ENAH, SPEN, TCERG1, EEF2, THRAP3, KHDC4, CNTROB, RSL1D1, LYAR, GIGYF2, SFPQ, COX10, RANBP1, SART1, RNF40, EIF4G2, DYNC1H1, HUWE1, SEC31A, USP36, CSTF3, DCTN1, KIF20B, BMS1, SAFB2, SNRNP200, DDB1, INCENP, USP22, R3HDM1, UCHL5, KIF1C, HMMR, RBM27, DDRGK1, CALR, AMOT, PAM, DNMT1, FAM193A, FKBP10, SDHA, NOP14, GATA2, PIEZO1, ANP32E, HOMER2, NSD1, SRSF4, VPS4A, PRCC, IFT54, RPL30, SRCAP, CDK10, PPM1G, CHD3, STAU1, BAZ1B, NOLC1, DAZAP1, MDC1, GGH, PPIF, NDUFS2, ZC3H18, RP1, SUMO3, DDX23, GOLM1, RUVBL1, UBAP2, TRIM28, LARP1, PITPNB, CKAP5, PAF1, EWSR1, PTPA, AURKA, KPNB1, RRP1B, ERC1, UBTF, UNK, PABPC3, CNOT3, RPL34, PUM1, AIP, KIF4A, CHAF1A, LENG8, POLDIP3, MACROH2A2, AHCYL1, GGT7, HNRNPA2B1, RPL5, ANP32A, PCBP1, NAA10, GNL2, SRRT, RIOK1, SMARCE1

Column: pone.0060788.s002.xls-R522G_DE_p-Gene
Genes (303): STOML2, EIF3I, KDM5B, RANGAP1, ENO1, DOCK7, XPO1, PRPF38B, NUP107, PAM, TIAL1, RPS29, ARF4, EIF1, NF1, NUP153, MCM7, ZC3H13, GTPBP4, CNOT1, MAP1B, NUCLEOLIN, USP37, TIMM23, ZNF24, RPS24, RPS4X, RPL11, RPL23, PRRC2C, HNRNPH3, MKLN1, RIOK3, RFC5, NDUFS5, MGME1, LUC7L3, HNRNPM, PARD3, EEF2, NUP155, GSPT1, SLC25A3, EIF5A, SRSF5, DCTN1, CDV3, NARS1, SPART, EIF3H, DDX1, THOC2, DTL, NKTR, PKM, NFKB2, CHUK, EI24, PPP2CA, SEC62, EEF1G, PLS3, INCENP, CCNI, XRCC5, UBE2T, HBS1L, NUP205, SPDL1, NUCKS1, EIF3M, SNRPB, PRKDC, NRIP1, EPRS1, IPO9, CCT4, PTPN13, BIRC6, USP24, TACC3, VDAC3, SON, HTATSF1, TPR, PRKAR1A, CLSPN, GOLGB1, HEATR1, LRPPRC, CHCHD2, KPNB1, USP28, MCM8, SETD2, MTCH1, TEX10, DSN1, ABHD10, ECPAS, RPS20, TRIP12, IARS2, ZZZ3, HSPH1, PSMA4, NUP88, ACTB, RPS16, ARFIP2, ZWINT, EIF3A, PRDX1, HSPA5, OPTN, PAXBP1, DDX46, EIF4A2, FANCD2, FASN, TARS1, GLO1, YWHAQ, ATP5F1A, DHX15, DDX3X, EIF5B, PEF1, RPL26, HSP90AA1, PSMB1, UXT, DNTTIP2, PSMD1, DDX21, HNRNPA2B1, SRSF10, SLC38A1, NUTF2, RABEP1, PHIP, CKB, DNAJA1, EIF4G2, HNRNPU, ALDOA, PNN, MT-ND5, ACBD3, NIFK, ATP5F1B, STX3, BOD1L1, TMED10, SRSF2, RAN, SSBP1, MCM4, GINS2, UBA2, C1QBP, USP9X, CALM3, PTP4A1, HEATR3, EIF5, TOMM20, DONSON, UBB, NUP43, PREP, PRDX3, KTN1, H2AZ2, ATP6V1E1, MTHFD2, RPRD2, PSMC3IP, STT3B, GNL3L, NOP56, CTNNB1, CAPRIN1, METAP2, LDHB, ZNF326, SERF2, RINT1, RC3H2, TCP1, RTRAF, EIF2S1, ATF4, GHITM, GDI2, ACACA, RRM1, CLTC, ZC3H7A, NCAPG, CDC5L, RPN1, NFKBIB, RPS6, HDLBP, JPT1, SUV39H2, BLM, KMT2C, WNK1, RPL34, CCT2, SFPQ, FANCI, ELP2, BRCA1, DDX5, CANX, NOP58, OGA, ANKHD1-EIF4EBP3, IPO5, FAF1, AIMP2, PSMA1, CAND1, CCT8, HSP90B1, OGFOD1, MAVS, COPB2, PLK1, RPL10, FLNA, CTNNA1, HLTF, ILF2, NDUFA11, NKRF, SMC2, RPL4, ATP5MC3, EXO1, CALCOCO2, SMAP2, PCNA, SLIT2, FUCA2, SRP54, LARS1, DDX17, NEU1, CCT6A, TARDBP, SMC4, HDAC2, RFC1, EXOSC9, KPNA2, HNRNPH1, SUPT16H, XRCC6, RPL29, PABPC4, YWHAE, DLD, CSDE1, CFAP36, RPS3, GNL3, RPS19, B2M, PARK7, TOPBP1, NSD3, GAPVD1, CDC25A, TUBA4A, CSE1L, SF1, WDFY3, STT3A, AIP, SRSF7, MSH2, NCBP1, DAZAP1, MCM6, STAG2, ELAVL1, CNBP, HSP90AB1, TSPAN3, HINT1, EIF3L, SERINC1, IVNS1ABP, NASP, PPP1CC, WDR3, SMG1, PDIA4, DNAJC10

Column: pone.0060788.s002.xls-R522G_DE_p-Ensembl_gene
Genes (315): MAP1B, CTNNA1, GNL3L, SERF2, PPP2CA, TOPBP1, CDC5L, UBA2, NKRF, MATR3, RANGAP1, HEATR1, EIF3M, AIP, CAPRIN1, DLD, VIM, GSPT1, SLIT2, ILF2, MYSM1, USP28, RPL29, ENO1, CHCHD2, DDX21, NF1, DSN1, PHIP, NUP107, SLC38A1, DONSON, PTPN13, XPO1, PDS5A, PLS3, PSMA4, PCNA, JPT1, BOD1L1, USP37, TUBA4A, AAGAB, ARFIP2, DAZAP1, SRP54, EIF4A2, TARDBP, RABEP1, IARS2, NUP43, MCM4, HSP90AA1, NOP58, EIF1, SMC4, CTNNB1, PAM, RPRD2, DHX15, PSMD1, KDM5B, CCT2, LRPPRC, TACC3, PARK7, MORC4, SERINC1, PNN, EEF2, PSMA1, TARS1, LDHB, DDX1, ZNF24, CALCOCO2, NRIP1, HNRNPCL1, ABHD10, ARF4, SF1, HEATR3, HNRNPH3, SMC2, KMT2C, GHITM, NUTF2, CNBP, XRCC5, PDIA4, SEC62, GLO1, MKLN1, ZZZ3, ATP5F1A, GOLGB1, STT3B, IVNS1ABP, HBS1L, SPDL1, BLM, CSDE1, TSPAN3, ZC3H13, LUC7L3, OR1K1, STOML2, ACBD3, OGA, EIF5, PSMB1, DDX3X, LARS1, NKTR, HNRNPH1, WDFY3, FLNA, EIF3L, KTN1, CAND1, LDHA, PARD3, COPB2, ATP6V1E1, CALM3, RFC5, DDX5, DCTN1, WNK1, NARS1, SUV39H2, HDLBP, MTHFD2, PKM, ECPAS, EEF1G, NSD3, DOCK7, HTATSF1, MGME1, NDUFS5, SPART, YWHAE, USP24, NCBP1, TCP1, RPL11, GTPBP4, ZNF326, PEF1, MCM8, HNRNPM, MSH2, KPNA2, ATP5MC3, STT3A, FUCA2, HNRNPU, CANX, HSPH1, EIF5B, AIMP2, SSBP1, HSP90B1, OPTN, NUCLEOLIN, RPL4, SMAP2, PLK1, XRCC6, RPS20, OGFOD1, USP9X, ELP2, FUT5, GINS2, EIF3I, STX3, IPO5, NCAPG, KPNB1, NFKB2, YWHAQ, METAP2, HLTF, CCT4, CLSPN, SF3B1, GNL3, RRM1, PSMC3IP, INCENP, THOC2, NUP153, SNRPB, PKN2, H2AZ2, RINT1, CNOT1, IPO9, GGPS1, PREP, WDR3, CDV3, RPS16, DTL, RPL34, ALMS1, ATP5F1B, PRPF38B, CSE1L, FAF1, TEX10, HNRNPA2B1, HINT1, PTP4A1, ZC3H7A, NUP155, FANCD2, TMED10, DNTTIP2, EXO1, MAVS, DNAJA1, RPS3, HDAC2, SLC25A3, CHUK, HSPA5, ATRX, C1QBP, RPL10, SRSF7, RPS24, NUP205, B2M, SRSF5, TPR, PRKAR1A, DDX46, ELAVL1, ANKHD1, EIF3H, CFAP36, UXT, CLTC, CCNI, NDUFA11, RPL26, ZWINT, ACTB, PRDX1, MCM7, BIRC6, PPP1CC, TIAL1, FASN, PRDX3, EI24, UBE2T, RTRAF, SON, FAM114A2, EPRS1, RFC1, RPN1, CCT8, SRSF2, NOP56, TOMM20, NASP, EIF4G2, CLNS1A, NIFK, ATF4, RPS4X, ALDOA, RAN, BRCA1, EXOSC9, RIOK3, SUPT16H, DDX17, RPL23, PABPC4, CCT6A, SMG1, UBB, CKB, GDI2, TRIP12, EIF2S1, EIF5A, EIF3A, NUP88, VDAC3, SFPQ, MTCH1, MORF4L2, NFKBIB, PAXBP1, SETD2, RPS6, DNAJC10, WDR26, HSP90AB1, PRRC2C, FANCI, GAPVD1, MCM6, STAG2, NUCKS1, CDC25A, RPS29, RPS19

Column: pone.0060788.s002.xls-FUS_DE_p-Gene
Genes (398): EMC10, TMEM205, TSTD2, TPI1, PCNT, RIOK1, RPLP2, GAPDH, RANBP2, EIF4G2, BLZF1, IRAK1, RBM5, SLC12A9, PDIA6, TFRC, LRP2, HMGB2, FASN, RPL29, NSD1, LMF2, HIVEP1, DDIT4, STC2, AP1G1, HSP90B1, HMMR, SLIT2, GNL2, TOP3A, RPS19, TMEM109, TUT7, MDK, PTGES2, CDC25C, EXO1, CREB5, FADS2, DRC4, SP1, PTPRS, DNMT1, NFE2L1, DCDC1, ZNF638, RPN2, PHB2, ZDHHC5, TAF2, NDUFB8, CD151, ZFR, JUN, TUBA4A, PRC1, DNPH1, DBN1, GLA, TARS1, ALDOA, COL4A1, DHRS2, MAP1B, CHMP4B, SRPRB, TSPAN3, ADAMTS1, LDLR, CCNL1, ITM2C, SQLE, TIMP1, HSPA1B, PGK1, DNAH17, KIAA0753, SSR2, HNRNPA0, TIPARP, RPS16, TMED9, UBB, GADD45GIP1, STT3A, RPL37A, GBF1, AKR1B1, SEC31A, PPP4R3B, BSG, NUP98, SLC39A10, ENO1, LARP4B, SMG9, GSTCD, DDX10, NEFL, LTBP4, TRIR, DSG2, PARK7, CEP295, JPT1, BNIP3, REV3L, RNASEK, ATP1A1, CD276, B4GALNT4, UBR2, H1-10, PSAP, EDRF1, TPR, PKM, PARP6, AKAP8L, GSTP1, HNRNPAB, LAPTM4A, TAB2, SURF4, SMAP1, TCERG1, KIF24, HSPA5, UBL4A, TRIP12, SLC19A1, SYNJ1, MKI67, LAMC1, CENPB, AKAP1, TACC3, SKIC3, NFKB2, INSIG1, SEC61A1, SETD2, TAF15, RPS14, EZH2, FBN2, POLA1, PGRMC2, RNF187, UNK, PRPF38B, FLNC, RUFY1, PABPC3, MAGT1, CNOT1, RPL18, WDR62, HSPH1, GNAS, OVGP1, NPTX1, RRBP1, ITCH, HLA-A, NCAPD2, LTBP1, BCLAF1, NUP160, HMG20B, KIF4A, SFPQ, BABAM1, CSNK1G1, SCARB1, MACROH2A1, C2CD3, SEMA4C, GALNT2, GANAB, SLC25A5, P4HB, CAPNS1, DHCR7, PGRMC1, DYNC1H1, CEP104, ASH1L, CPT1A, ATF7IP, RPLP0, NUP210, GOLGA4, PODXL2, NAT14, RPS3, SCPEP1, RAC3, CYP1A1, FKBP10, CTSD, BRD2, PYGL, SNRNP70, CALM3, ANAPC7, BPTF, WDR35, XRCC6, UQCRQ, ZNF146, CDKN2A, NUCLEOLIN, RPS11, SLC1A5, SERF2, WLS, STEAP3, SMG7, COL2A1, COL18A1, FBXW8, LAPTM4B, VPS11, CDC5L, HJURP, COX8A, POFUT1, ASPM, DHCR24, CHD2, MED1, ZMYM4, DHX9, CNTROB, CYBA, ATP5MC3, FAM53C, SAFB2, SDK2, EIF5A, RSRC2, FLNA, MYH9, HLA-C, PIK3C2A, WDR19, TP53BP2, EPC1, NKTR, DAG1, KIF15, PLK1, CTNNB1, CBX5, CFL1, PTMS, PPM1F, UPF2, NUCB1, CKAP4, PLS3, RBM39, FSTL1, CD81, INTS6, CCNF, SMC4, CKAP2L, PPIB, SUMF2, POGZ, TMED10, ATF3, CENPE, CKAP5, TOGARAM1, TXNDC5, APRT, CRTC1, KAT6A, ZNF689, CCT4, AMOT, NUP214, RNF126, SEC31B, MED28, SMG6, SLC2A1, FAM234A, STOML2, IGF1R, DYNC2I2, LRPAP1, SPTBN2, PXDN, RABEP1, ANKHD1-EIF4EBP3, SCD, ILRUN, SDC4, UBR5, RPL13, CLIC1, DENND5A, LRP1, KDM5B, LUC7L, MED13, NME4, DUSP8, ANKRD13A, SRSF1, CKAP2, FZD7, SLC39A1, HES4, RPN1, POLR3A, RPL26, ACTB, HNRNPD, CALR, ABCC1, RPS6, PIBF1, ZBTB21, PFN1, ARIH1, OAZ1, PDIA4, PTPRF, USP16, RPL8, MT-ND5, SELENON, EEF1G, ANKRD17, PARP1, LMAN2, SLC7A1, EI24, TUFM, FLNB, DDX42, PRKCSH, MTCH1, BUB1, CKB, GPBP1, PFKP, CDC27, FBL, DUSP16, BAZ1B, DDX5, PTK7, GPC3, APLP2, UBR4, SERPINH1, RACK1, BACC1, NEFM, BCAP31, EIF5, SULT4A1, PFKL, GRN, TMSB10, BUD31, HNRNPM, MGA, SCAF8, MARCKS, KIF14, COX4I1, APP, RBM27, MSN, TOP2A, RPS4X, ODC1, FAM193A, OPTN, COL6A1, COX10, TBCE, DPP8, CAPRIN1, MAGED2, MAGED1, AURKA, CANX, SPECC1L, TPX2

Column: pone.0060788.s002.xls-FUS_DE_p-Ensembl_gene
Genes (426): BSG, CNOT1, EPC1, STOML2, MACROH2A1, COX4I1, FAM234A, CHD2, PFKL, UBR4, BUB1, HSP90B1, CYP1A1, TUBA4A, ATP1A1, DHCR7, MAGED1, PTK7, OAZ1, TPX2, HMMR, LUC7L, BABAM1, PIK3C2A, SDC4, ITCH, SMC4, SAFB2, LTBP4, ITM2C, SPECC1L, INSIG1, KDM5A, GRN, TMED10, MRPL11, KIF4A, OBSL1, HNRNPM, RRBP1, PIBF1, B4GAT1, MED13, AP1G1, TMSB10, ASPM, TFRC, EMC10, BNIP3, RAC3, SMG6, FZD7, KIF14, PCNT, COL2A1, FLNA, RBM39, PXDN, PARP6, HIVEP1, TXNDC5, SEC31B, PRPF38B, SMG7, CLIC1, SREK1, HES4, SYNJ1, EZH2, EIF5A, NCAPD2, SERPINH1, PYGL, RPS16, ILRUN, SLC1A5, SSR4, H1-10, UBL4A, SKIC3, CD81, SRRT, MED28, RPS4X, RSRC2, CSNK1G1, PDIA6, TMEM109, MTOR, RPL37A, SLC39A1, DDX5, PODXL2, UBB, COL6A1, CNTROB, STEAP3, ATF7IP, PGRMC2, AKAP1, GANAB, CEP104, TAB2, IGF1R, KIF20B, ATF3, HLA-A, SCARB1, PLK1, NUP160, STC2, AKAP8L, PFKP, EXO1, QPRT, CAPRIN1, ANAPC7, NFE2L1, NUP214, GPC3, CCNF, PTPRS, POLR3A, JPT1, SLC2A1, NAT14, GPBP1, LRPAP1, PDIA4, SCPEP1, TSTD2, UCHL1, SLC25A39, ADAMTS1, DPP8, DYNC2I2, ARIH1, CENPE, LTBP1, RPLP2, ALDOA, DRC4, RACK1, TCERG1, SLC12A9, CHMP4B, TSPAN3, CREB5, RUFY1, ZMYM4, BRD2, RABEP1, RPN1, RIOK1, KIF15, ANKRD13A, CDKN2A, GIGYF2, LDHA, RPL26, LRP1, PRC1, DYNC1H1, PRKCSH, CBX5, ZNF146, PARP1, ANKRD17, SLC7A1, UNK, CYBA, UPF2, CFL1, TMEM205, LAMC1, AMOT, RPS3, FADS2, NME4, BLZF1, HMG20B, DDIT4, FKBP10, OVGP1, TP53BP2, BPTF, FBN2, SNRPB, BCLAF1, INTS6, RPN2, HNRNPAB, CDK5RAP2, SQLE, TOGARAM1, RNF187, CCNL1, SSR2, TPR, RPL13, ABCC1, GLA, SELENON, LMAN2, LRP2, FLNC, HSPH1, SCAF8, GALNT2, SLC25A5, ERC1, LDLR, PPIB, VIM, COX8A, HLA-C, PTMS, ZDHHC5, MGA, HNRNPD, TUFM, RBM5, CTNNB1, TIMP1, RNASEK, SNRNP70, PGK1, MAP1B, DNPH1, POGZ, RPS14, HJURP, DENND5A, DLGAP5, GNAS, MSN, APP, PGRMC1, OPTN, KIF24, HSPA5, FAM193A, NUCLEOLIN, RPS11, CRTC1, SRPK1, FASN, DDX42, COL18A1, SMG9, COX10, SEMA4C, CKB, CALM3, SLC39A10, APRT, RPS19, CANX, CDC25C, CTSD, VPS11, MYH9, HNRNPL, ANKHD1, WDR19, CKAP2, GADD45GIP1, POLA1, SREBF1, IRAK1, ATXN2, PARK7, FKBP8, TOP3A, KAT6A, SEC61A1, EIF5, CEP295, ENO1, DAG1, SERF2, ZFR, HMGXB3, NUCB1, PPM1F, SETD2, SURF4, ASH1L, GNL2, BAZ1B, SFPQ, RPLP0, DDX10, CDC27, DSG2, TRIP12, DHRS2, SULT4A1, GBF1, RPL8, CD151, DUSP8, LAPTM4A, MDK, TIPARP, WDR62, SLIT2, PTGES2, PLS3, NUP98, PTPRF, MARCHF7, NFKB2, MFGE8, TOP2A, TRIR, AKR1B1, REPS2, SLC19A1, TACC3, POFUT1, B4GALNT4, JUN, P4HB, SDK2, LAPTM4B, PSAP, DHCR24, CENPB, EDARADD, SRSF1, CD276, CARS1, TMED9, SP1, MAGT1, LMF2, FSTL1, DUSP16, DBN1, WLS, ZNF689, CDCA8, SEC31A, DCDC1, ZNF638, REV3L, RPS6, RBM27, CPT1A, SLC7A5, ZBTB21, NSD1, HMGB2, MTCH1, TARS1, DHX9, PHB2, SPTBN2, HYOU1, ODC1, RANBP2, NKTR, PFN1, EIF4G2, HNRNPA0, RPL18, FBL, SMAP1, CGGBP1, ATP5MC3, UQCRQ, TUT7, AURKA, NEFM, NUP210, EI24, DNAH17, MED1, BCAP31, NRN1, GSTCD, CAPNS1, CCT4, GAPDH, C2CD3, UBR2, RABAC1, STT3A, GSTP1, NPTX1, PABPC3, RNF126, FLNB, SRPRB, UBR5, CKAP4, FAM53C, ACTB, COL4A1, TPI1, PKM, CDC5L, SCD, BUD31, KDM5B, KIAA0753, CKAP2L, USP16, WDR35, MKI67, GOLGA4, EEF1G, TAF2, CKAP5, MAGED2, RPL29, EDRF1, FBXW8, NDUFB8, XRCC6, CALR, APLP2, LARP4B, DNMT1, SUMF2

Column: pone.0060788.s002.xls-FUS_R521G_DE_p-Gene
Genes (517): NDUFB8, LAMC1, AKT1, SCAF1, MKI67, CTCF, RAB11FIP1, FADS2, SERBP1, GTF2F1, PARP1, RPL35, ANXA11, ENO1, TUBA4A, NUCB1, PDIA6, GNB1, MSN, CAPNS1, SENP3, DLG3, PARK7, RPL28, DDX54, PAF1, TP53I11, WDR62, GOLM1, SHISA5, PIK3R2, CCDC47, MAGED1, CSTB, IRX3, LAGE3, RBM25, MAPK8IP3, RPL37A, PEBP1, ERGIC3, MYC, SYP, LMAN2, LRPAP1, DNAH17, FAM50A, RELCH, HSPA1B, ACVR1B, SLC1A5, LRRC59, POLDIP2, SPTBN1, ARPC5, FLNA, SCARB1, BTD, PRDX5, CRTAP, AAMP, HTT, MYBL2, ARF3, KRI1, PKM, RANGAP1, INCENP, BEX3, CSDE1, ZNF618, SDK2, CDC27, PHF13, EIF4H, ARL6IP4, IRAK1, NOLC1, SYAP1, NCAPH, DDRGK1, RPL27, UCP2, CCDC124, TRAPPC1, FZD8, UCK2, SMARCE1, DNPH1, CEP250, STAU1, PHB1, GPI, DRAP1, DHRS2, ACTN4, ANP32B, AMOT, DHCR24, DDX5, MAGT1, CLSTN1, NUP210, ARF1, FUS, GRN, DDIT4, ENAH, CCNL1, TCEAL8, SCD, HSP90B1, UBTF, BLOC1S1, TCOF1, COL6A1, ZNF503, STX10, BRK1, NOP14, EMD, PGRMC2, MRPL12, TRIM28, GSTP1, RRP1B, GADD45GIP1, CA2, KDM1B, SURF4, RPLP2, CHD3, IVNS1ABP, ALYREF, AIP, MRFAP1, PHB2, SF1, ATAD2, ALDOA, NKTR, KHSRP, KIF1C, HNRNPUL1, PRMT1, EEF2, MSMO1, ANKRD33, DCTN1, IDI1, GOLIM4, NSUN2, SNRPB, SNRNP70, CTPS1, RPL11, RRP7A, ATP6V0E2, ID4, EEF1G, GAPDH, ARL2, BRD3, KHDC4, ATP6V0C, MAP7D1, AKAP12, PAGR1, HNRNPM, TKT, HDGFL3, NUP155, KDM5B, FKBP2, SUMO3, LUC7L2, HRAS, EIF5A, HNRNPDL, MACROH2A2, ANKRD11, PES1, RPL36A, DYNC2I2, CTSD, EFHD2, PDHB, SSRP1, ZMYM4, TOP1MT, SMARCB1, TBC1D24, INSIG1, HUWE1, PSAP, IRS4, NUP160, RCC2, FKBP4, ADAMTS1, APRT, TMED9, PFN1, APP, LMNB2, DTL, TIMP2, SOX12, SNRPD1, FBL, NME1, ZBTB22, CCT5, SART1, CLTB, CENPB, U2AF2, PPM1G, HNRNPU, C1QBP, RPL19, ASB13, SPEN, TPI1, GPX4, DIAPH1, DDX23, SAFB2, JPT1, AP2M1, NME4, CCDC85B, TUBG1, ACTB, MFAP1, FTSJ3, EIF4A3, SDHA, NUCLEOLIN, PXDN, SLC25A5, HNRNPAB, MAPKAPK3, H3-3B, EXO1, UBB, RNF187, CHMP4B, IFT54, PDAP1, NENF, PSMB5, MACROH2A1, SOX4, PPIF, RANBP1, CDC37, ATP1A1, POFUT1, HIRIP3, NDUFB10, C19orf53, BAZ2A, MGA, TSR2, EFTUD2, RACK1, PGRMC1, LDLR, HNRNPUL2, COX4I1, HDLBP, TTLL12, DBN1, STARD7, LTBP1, RPL14, SELENOS, LARP1, AKR1B1, TOP3A, RPL8, RPL18, MAP4, EZR, HDAC1, TIMM13, PODXL2, RPN2, DIRAS1, ERH, RUVBL2, DAG1, AP3D1, EMC10, GATAD2A, EDRF1, RHOA, HLA-C, EIF3C, SF3B2, PPP2R1A, DHCR7, THRAP3, DKC1, EPB41L2, SMARCA4, ALDH18A1, ZDHHC7, VCP, TNIK, PSMC3IP, EIF4A2, RPN1, NUCKS1, ATP5F1B, EIF5, BLTP2, RPS14, TXNDC5, NR2F2, DAZAP1, PRPF8, HNRNPA0, HMGA1, CKB, ZCCHC8, HIPK2, PGD, TRIR, CFDP1, CDC45, UBAP2L, OS9, BUD23, DDX1, PRKDC, MYH10, SNRNP25, NEFM, APEX1, DNAJC8, RAB11FIP4, TSC22D3, FHOD3, BSG, DDX24, HMGN5, POLR2F, ILF3, BCL7A, PRC1, GALNT2, ZNF629, ASNSD1, THADA, ACLY, IMPDH2, CDKN2C, EIF4A1, PTPRF, AKAP1, APLP2, MYH9, EEF1D, SMC1A, DAXX, RPTOR, HNRNPR, RAB5C, PRKCSH, UBE2O, SH3GL1, CDT1, CYBA, TARS1, PDCD11, CANX, WDR90, WDR45B, SRRM2, CSK, GRB2, DDB1, MIEF1, TMEM109, CYC1, CDKN2A, HNRNPD, USB1, ARL6IP5, PTMS, EIF4G1, PGK1, EDF1, FLNB, MT-ND5, RCC1, RBM5, COL2A1, HTATSF1, DCAF7, SNRNP200, ARHGDIA, CEP295, PELP1, USP22, PTPA, TOP1, ZNF703, CALM3, RNF220, IGF1R, BABAM1, SELENON, PHGDH, USF2, CALR, WDR82, SYNJ1, ADI1, PTMA, SRSF9, LYAR, UBA1, GAR1, NUDC, SLC7A1, GANAB, GLRX5, DSG2, ZBTB18, CCT7, RPS11, TAF15, SRSF4, RNASEK, CHD4, CCDC12, SMARCC1, MDH2, BACC1, POLR2E, HEY1, PSMB2, RPS3, OAZ1, RPS23, CFL1, HNRNPA2B1, CD276, TFAP4, POLR2A, NAA10, DMP1, NCOR2, ATF3, FSTL1, DDX21, PARP6, STIP1, PFDN2, FLOT2, SFSWAP, RPL5, SRM, RRBP1, P4HB, TYMS, TMSB10, ACIN1, RPS8, ZNF428, RBMX2, PTBP1, PCBP1, DDX17, TXN, AGPAT3, NFE2L1, SRCAP, NUDT17, EWSR1, SND1, PSMD3, SMC4, HDGFL2, XRCC6, PPM1F, HDGF, GPATCH4, NMT1, MYL6, DSP, FASN, STMN1, TUFM, RPS6, PYGL, VPS4A, COLEC12, UBR2, IK, BCAP31, PDIA4, GTF3C1, ANP32A, TBCB, SIGMAR1, EIF3A, UHRF2, UBE2M, GNAS, VAT1, DYNC1H1, AP5Z1, HSP90AB1

Column: pone.0060788.s002.xls-FUS_R521G_DE_p-Ensembl_gene
Genes (541): PPIF, LENG8, IGF1R, GPATCH4, FBL, CSTB, VIM, MAP7D1, CDC45, JPT2, SDK2, PHB2, EIF4H, TP53I11, UBB, FKBP4, P4HB, RNASEK, EEF1D, PARP6, APLP2, ERGIC3, RAB11FIP4, TXNDC5, NFE2L1, FKBP2, NCOR2, DAZAP1, GNB1, SPEN, CEP295, RPL11, GTF3C1, SART1, TBC1D24, EMD, SAFB2, TOP3A, ANKRD33, PHF13, GANAB, TIMM13, TCOF1, PPM1F, PODXL2, DNAH17, EIF4A2, DBN1, MDH2, PES1, SELENOS, ATP5F1B, RPS11, GRN, DHCR24, EDF1, NUDT17, ALDOA, RUVBL2, GLRX5, DHRS2, PTPA, RPL8, DKC1, UBAP2L, TARS1, BLOC1S1, CALR, LDLR, TUBG1, MYL6, TNIK, NUP160, NKTR, GPI, ZNF629, LTBP1, HNRNPM, FLNB, UCHL1, MACROH2A1, POLR2F, RPL36A, UBA1, ZMYM4, SRSF4, HSP90AB1, SNRNP200, SLC1A5, LUC7L2, ZNF428, SERBP1, ARL6IP5, HMGN5, RPS3, RPS14, CDC37, HTATSF1, STAU1, AAMP, TSHZ1, SYAP1, CCT3, RPL5, DDX23, EWSR1, ADAMTS1, CHMP4B, TMSB10, PDIA6, DNPH1, AGPAT3, GNAS, ENAH, NMT1, SRSF9, PHGDH, NCAPH, MAGED1, PIK3R2, HNRNPDL, IRAK1, INCENP, USF2, SEPTIN9, POLR2A, PGRMC2, NUCKS1, HNRNPUL1, NENF, PGD, ZBTB18, FADS2, HLA-C, USB1, NOP14, ZNF618, PTMA, IRX3, AKT1, FASN, HIPK2, NUDC, MARCKSL1, TKT, BCAP31, POFUT1, KDM1B, CFDP1, VPS4A, NSUN2, VAT1, PCBP2, TSC22D3, CTSD, SNRNP70, MACROH2A2, OS9, HNRNPA2B1, SFSWAP, SELENON, ARL2, INSIG1, EIF3C, LAGE3, HRAS, CDKN2A, EZR, SRM, HYOU1, LMNB2, WDR82, DCTN1, PAF1, AP2M1, KHDC4, ALDH18A1, BTD, MARCHF7, DLG3, TXN, RPS6, RRP1B, HDGF, IFT54, USP22, SDHA, PDHB, EEF1G, HNRNPD, PTMS, CTPS1, KHSRP, PRKCSH, CD276, RPN1, TWNK, CALM3, KDM5B, RAB11FIP1, EFTUD2, NME4, UCK2, ZNF503, TRIR, CCDC47, HUWE1, GRWD1, PSAP, TOP1MT, DIRAS1, GPX4, NONO, FKBP8, DDX54, DAXX, GATAD2A, HNRNPR, HNRNPL, TYMS, DYNC1H1, RPN2, CCT7, SIGMAR1, NUP210, PTPRF, WDR45B, DTL, TTLL12, MIEF1, AP5Z1, CCDC12, PRPF8, CHD3, CDKN2C, SYP, ID4, CA2, LARP1, HDLBP, FHOD3, APEX1, CKB, SOX4, RRP7A, SLC7A5, SYNJ1, NAA10, ACLY, RBM5, PRC1, H3-3B, APP, HDAC1, GALNT2, VCP, CCT5, DDX17, BUD23, CHD4, EIF5A, RNF220, ACTN4, ASB13, TPI1, PGRMC1, KIF1C, IDI1, SMARCE1, ERH, ARF1, VPS8, RHOA, TSR2, MYBL2, DYNC2I2, CYC1, ZNF703, BEX3, TMEM109, SPTBN1, WDR62, SND1, MYH9, MKI67, ACTB, PXDN, DSP, SUMO3, EMC10, RPL27, LMAN2, TFAP4, AP3D1, SEM1, CANX, BAZ2A, MAP4, TRAPPC1, PSMC3IP, PELP1, BLTP2, BABAM1, PSMB5, THRAP3, RPLP2, PRPS1, EXO1, KRI1, PYGL, PTBP1, FTSJ3, UBE2O, DDX5, SCAF1, SNRPB, ZCCHC8, CRTAP, UHRF2, GRB2, HNRNPAB, COL2A1, RELCH, LRRC59, TOP1, SMC1A, PFN1, WDR90, LYAR, SCD, ATP6V0E2, CFL1, NME1, SRRM2, TMED9, ACIN1, AMOT, PARP1, SCARB1, MIB2, IVNS1ABP, STX10, PEBP1, POLDIP2, MSN, COLEC12, MAGT1, MAPKAPK3, PSMD3, PDCD11, NDUFB10, COL6A1, FUS, CHMP3, CDT1, ANP32A, DMP1, PHB1, CCT4, LAMC1, MFAP1, ACVR1B, SRCAP, CSK, CCDC85B, HIRIP3, RBM25, ILF3, SNRPD1, DDX24, ENO1, MYH10, RCC1, DDX21, TIMELESS, ARHGDIA, SHISA5, SMC4, CALD1, IRS4, RNF40, PRDX5, SMARCC1, PARK7, EFHD2, SF3B2, SLC25A5, DAG1, SSR4, SMARCB1, HDGFL3, HEY1, DSG2, MYC, MRFAP1, EIF3A, DIAPH1, C1QBP, HSP90B1, TRIM28, NOLC1, PPM1G, ANP32B, GAPDH, MAPK8IP3, APRT, CYBA, EDRF1, TCEAL8, TUBA4A, TIMP2, ATP1A1, PDHA1, GOLM1, ZDHHC7, MGA, ADI1, BSG, SOD1, UBR2, STIP1, ATF3, MYO10, RACK1, CSDE1, CLSTN1, EIF5, CENPB, AIP, PFDN2, ATAD2, FZD8, SNRNP25, ANKRD11, DNAJC8, STMN1, PPP2R1A, HTT, AKAP1, CAPNS1, HMGA1, DDIT4, EIF4A3, RANBP1, NUP155, FLNA, UBE2M, PGK1, SF1, DDRGK1, XRCC6, EIF4G1, PKM, DHCR7, SH3GL1, AKR1B1, RNF187, DDX1, BRD3, BCL7A, EPB41L2, NEFM, SMARCA4, ASNSD1, RANGAP1, JPT1, RRBP1, RPTOR, NR2F2, PDIA4, DRAP1, SURF4, SSRP1, RBMX2, RPS23, CEP250, RAB5C, EEF2, RPL19, HNRNPU, ANXA11, PRMT1, RPL28, RPL14, SLC7A1, EDARADD, U2AF2, SOX12, MSMO1, ARPC5, RPL37A, GADD45GIP1, PDAP1, TUFM, THADA, IMPDH2, ARF3, RPL35, FLOT2, EIF4A1, FAM50A, AKAP12, DDB1, HMGXB4, TBCB, OAZ1, DCAF7, RPL18, RCC2, GTF2F1, GOLIM4, IK, CCNL1, GAR1, PCBP1, UBTF, CLTB, C19orf53, ARL6IP4, HDGFL2, CCDC124, HNRNPUL2, CTCF, STARD7, NDUFB8, LRPAP1, ATP6V0C, UCP2, CDC27, COX4I1, NUCB1, FSTL1, RPS8, HNRNPA0, ALYREF, GSTP1, RABL6, SENP3, PSMB2, POLR2E, NUCLEOLIN
